Paper: PMC11665842
Gene lists read by software from the paper's tables and supplementary files (Rummagene). Names were converted to human gene symbols, whatever the organism studied; row order is not kept.

Column: SYB2-18-261.nxml-TABLE_3-Gene_B
Genes (10): ACO1, ANGEL1, ANPEP, CARHSP1, CD47, IFT38, LAMTOR1, RPL35, SEMA6D, UBE3A

Column: SYB2-18-261.nxml-TABLE_3-Co_expression
Genes (10): ACTB, CPD, EIF2A, ENKD1, GSTCD, KDSR, SEL1L3, STX6, TTYH3, UBE2H

Column: SYB2-18-261-s001.xlsx-Sheet1-Supplemental_Table_1_The_details_of_the_20_genes_in_RDC_gene_pairs
Genes (20): ACO1, ACTB, ANGEL1, ANPEP, CARHSP1, CD47, CPD, EIF2A, ENKD1, GSTCD, IFT38, KDSR, LAMTOR1, RPL35, SEL1L3, SEMA6D, STX6, TTYH3, UBE2H, UBE3A
